Paper: PMC11938659 (part 7 of 7)
Gene lists read by software from the paper's tables and supplementary files (Rummagene). Names were converted to human gene symbols, whatever the organism studied; row order is not kept.

Column: 12864_2025_11415_MOESM11_ESM.xlsx-THP-1_comparisons-OVERLAP_Increasing_in_THP-1_in_all_comparisons
Genes (893): SLAMF6, ZNF610, PCDH8, MYH14, TMEM150C, AGT, PLLP, NPTX1, SERPINE3, LEPR, ADCY1, ZNF684, LAX1, SHROOM4, GLDC, ARPIN, A4GALT, GIPC3, EPAS1, C3orf70, TGFB1I1, SPRY3, FLNC, GPR176, AFAP1, ZFHX3, LYG2, NCKAP1, TCF7, WNT11, NHERF4, DST, MFSD2A, TEAD2, COL9A2, CDC20, TTPA, SNAP91, GSTM3, SYN2, NUPR1, NKX2-4, CAP1, SERPINF1, RNF32, PTCRA, ANKRD45, MNMIP1, SIX1, PLEKHA7, FGF13, ZNF98, CYP46A1, EPHA6, SEMA6A, ECM1, ZNF536, RASGRF1, HTR1B, PTPRB, OSBPL10, TBX15, LDOC1, MDGA2, DNAJC22, CXCL12, CHST6, HMCN1, TPBG, TCF7L1, RNF175, PCDHAC2, NRXN1, PPIC, CIART, GSG1L, NOS3, VLDLR, MBOAT2, SACK1B, CRISPLD1, PIEZO2, NHLRC1, ITM2A, OVCH1, AXL, LIMS2, SPATA17, ALDH2, PCDHGA9, SZT2, PIP5KL1, FSCN1, VSTM4, FOXE1, CNTN5, AJAP1, TGFBR3, ARMCX4, SLPI, PCDHGA4, AURKC, FAM221A, AARD, NUDT11, OR2W3, PPIE, CA2, PLB1, VCX, PCDHB3, CD5L, A2M, DNAI4, DDAH1, RASAL2, MARK1, BACE1, GPC5, ANXA4, MEI4, PAWR, SCAMP5, POPDC1, RTL8B, RASSF9, CAMK2B, LTBP1, DCLK3, IL12RB2, ZNF99, PTPRG, RIMS4, RPE65, ERVMER34-1, HYI, CCN1, LMX1B, RNF217, NR2F1, MED12L, COL12A1, NLRP2, PABPC4, TPM2, CCDC30, IFI44, BHLHE22, ZNF492, FFAR4, EGF, GUCY1A2, FOLH1, AMOTL2, KCNG3, TRHDE, CDO1, ANTXR1, ELAPOR1, GPR137C, IKZF3, GJA3, PROS1, TPM1, ZNF257, SPTA1, PDZD4, CAMK4, PAPPA2, ADGRB3, KRT33A, ISL1, ZNF214, TCEAL6, TBXA2R, LAMA3, ATP7B, ZDHHC11B, TNFSF11, ADGRL3, OVOL2, GABBR2, CAPN6, ABCB1, LOX, ERMAP, PGR, ERICH5, RAB3B, IL20RA, H1-0, ZNF470, SLC27A6, TGM4, PLOD2, FOXD4, TREML1, SYTL2, RUNDC3B, CATSPERT, VIPR1, ALPK3, COL4A1, PCDHB12, PLXDC2, PCDHGA12, ELAPOR2, SHE, PRR18, CCNO, FBLL1, ABLIM2, ZFP69B, LRRC1, FOLR2, UNC13C, IL17RD, ALOX15, KCNJ5, MED8, SLC4A4, CHRM3, MEOX2, NPAS2, SPON1, STAB2, MYO10, FAM181B, NEURL1B, NAALADL2, SEMA3E, SNAI2, MAGEB2, BTNL2, CCL22, PPCS, SETBP1, PLPP2, TBC1D3D, ZNF723, TTBK1, ZNF726, ZNF711, PYHIN1, CTNNA3, PRSS23, CD6, CYP2J2, SCUBE3, FAM124B, RTKN2, PRSS12, QPRT, SGIP1, FLRT2, BMP8A, ARRDC4, OTUD7A, NAP1L3, PDGFD, C1orf50, CAPN2, GSDMC, LANCL3, CCDC85A, PCDHB9, STARD13, ATG9B, BCL11B, MOXD1, KCNMB1, BTNL9, NKX6-3, GPX8, PCDHGA1, ANKRD50, ENTREP1, TEK, NT5C1A, MAGI3, CLGN, LEF1, LRRC2, OXCT2, ARSJ, ZFP28, AKAP12, ZNF205, GABRB2, PCDH7, DENND2C, TBX18, ZNF691, TREM2, GPC3, FOXL2, TLX1, ZNF730, SLC7A11, MPDZ, KLRG2, TBC1D8B, SIGLEC1, MORC4, ABCC3, LRRC3B, SGCG, CYP19A1, ATP1B1, ANKRD35, SIGLEC16, PAX5, IL17RB, ZNF695, RGPD2, CAP2, P4HA3, SCRN1, CD24, DZANK1, KCNJ1, POMC, MYOZ1, ZIK1, CCDC188, HS6ST2, PRDM6, LRRC4B, CCDC158, CAV2, PLSCR4, CATSPERE, SPATA31C1, STXBP6, FHL2, MAP3K15, KCNQ4, TRIM36, TMEM37, ELOVL4, STUM, PCDHGB6, LAMB2, TUSC1, ATP2B3, YBX1, GOLM1, PCDHGA2, C1S, ZNF280A, KAT2B, DPEP1, ARHGAP39, ZNF354C, TRPS1, SLC35D2, EFEMP2, ARFGEF3, HHIPL1, GPR37, CHIC1, RNF157, TMPRSS9, GLCCI1, AMIGO2, CITED4, CCNI2, CAVIN2, DOK6, CTSL, TEX9, SULT4A1, CAV1, PABPC4L, TBX1, CCDC27, KDM4A, PRAME, DNAH14, USH1C, FGD1, ACVR1C, CORO2B, PTPRU, SAMD14, CRACDL, SALL1, TGFBI, ADAMTS8, RAB3IL1, SPATA31F3, SEMA6D, ZNF662, C3, EOMES, IZUMO2, CHST3, BICC1, ZNF732, GRIK2, TMEM158, LURAP1L, TGFB2, QRFPR, IRX6, DCAF12L2, DNAH8, GEM, GALNTL6, ADAMTS17, CES3, CASKIN2, NEXMIF, PCDHB10, INA, MAP3K21, AASS, PCDHB16, TCEAL2, ALS2CL, PCDHB11, ACKR2, CRIP2, AHNAK2, GNAL, SORBS1, TCHH, DUSP19, SHC4, ADRB1, THSD7A, ROS1, SLC9C2, ZNF239, LRRIQ3, ANKRD18A, CD209, MID2, SLIT1, CD274, BARX1, PPP1R3C, SAMD5, SCARB2, GPR55, ST6GALNAC3, EMILIN3, CPE, ACACB, TCEAL3, KIF17, ESRP1, MRAP2, WNK2, KHDRBS2, SLC2A5, ACTRT3, NUDT10, TBX2, CEP126, NFYC, CNRIP1, MSX1, NKX3-2, NPIPB2, GRIA3, MMP16, TMEM269, TENM1, ZNF669, VGLL3, H2BC3, CMYA5, CALCRL, GSTM1, PPIH, DNAJC5B, SLC26A7, PCDH12, ANK3, PRSS36, C1QL1, SPTBN2, PHLDB2, EVC, SPATA6L, ZNF737, ZIC2, GNG4, NLRX1, CNTN1, RIMS2, WNT9A, PCDHB8, PATE2, TKTL1, SCMH1, ARX, KCTD8, GRIN3B, SRRM3, FGF20, ARHGEF5, SLC44A4, MLNR, ZNF329, LRRC4, SHC2, ARHGAP20, NALF2, PLEKHH1, POU2AF3, RSPO1, EXO5, MET, LRRC17, FZD4, CTTNBP2, MT3, P3H1, ASB12, POPDC3, ZAR1, INHBB, SIX4, FAT1, PLS3, ACCS, COL14A1, SLC11A1, ZFP69, MEIOB, ADAMTS2, CACNA2D1, TTLL7, RIMBP3, SVEP1, CNN3, RRAGD, DPYD, UGT3A2, CRB1, SPATA32, PCDHB13, MYL9, DSC2, THY1, ZNF471, LRIG3, LHX2, PGCKA1, CACNB4, TBX4, MAEL, PLA2R1, ZNF670, ZNF347, ACTG2, APOE, ZSWIM5, CNR1, LRRC43, CATSPER1, SEMG1, SFRP1, C1orf21, ZDHHC1, DMRT2, SIGLEC11, NPAS4, FAM184A, CRACD, ZNF91, RGS7BP, KCNIP3, MVB12B, CACNA2D3, CCDC180, FILIP1, DAGLA, MSC, NBPF15, FAM184B, DNAI3, SUGCT, TSPAN6, DMRTA2, TSPAN5, SPMIP8, SLC10A4, ADAM12, CTPS1, PDE7B, ATP9A, BOK, CARMIL3, ANK1, FOXP2, SYDE1, TXNIP, PRDM5, ABCA10, FOXD1, ELAVL2, PCDHGA3, ENOX1, EPHA7, ZC3H12B, ARHGEF26, TLCD4, SEC14L2, MNX1, CNTNAP3B, HECW1, DUSP9, KCNAB1, DCAF12L1, EDNRB, TOGARAM2, SLC2A1, TLE1, CACNA1E, SCARA3, PGM5, SP9, ELFN2, IRAK1BP1, ASAP2, TMIE, BMP8B, EPHB1, ITGAV, NKAIN1, SPATS2L, CA7, HSPB7, STEAP2, NECTIN3, CDH2, PCDH10, LIPN, SVBP, GLRB, TMC5, TANC1, SUSD5, CD247, PKIB, PTGES3L, TRIM58, KITLG, PCDHB2, ZNF879, CES4A, ZNF678, LGI2, RNF212, CHDH, FCHO2, NLGN1, SPTBN5, MAP2, AR, ARMCX1, FGF2, PHACTR2, NELL2, IGFBPL1, TXLNB, CHADL, STXBP5L, SHROOM2, TCF24, RAB17, GPNMB, PLA2G4C, RASSF8, CDS1, ZNF233, MGAT4C, ZNF827, PDLIM4, PCDH11X, GLUD2, SLC6A11, TAFA3, ARHGEF10, FAT4, GLO1, H4C6, RGS22, TMTC1, DMTN, HS6ST3, DPP10, PTPRF, BEND4, ZMPSTE24, GPR61, RHBDL1, TWIST1, PDE11A, PCDHGB5, CCR2, SLITRK2, MROH7, RAB15, B3GNT9, CDC42EP1, NAPRT, EPB41L4A, KCNQ3, CNTNAP3, EFHD1, CLIP4, RENBP, PTPRK, GPR160, FOXF2, ASB9, LONRF2, DYNLT5, POU4F2, GABRE, SLC16A2, GPR63, IPCEF1, ZNF469, SSPN, TRIT1, LAMA2, RGS8, TRAM1L1, ZNF704, ERFE, PCDHB5, CHI3L1, FOXL2NB, RIMBP3B, BTC, SLC22A16, B4GALNT1, PARD3, SCIN, EPHX4, SMAP2, TRPC5OS, SIX3, CCDC177, MYEF2, HIVEP2, BIN1, DRC10, CFAP47, RNF182, OTOA, PCDHGA8, DEUP1, CA3, RAPGEF4, CADM2, SH3BGRL2, DCLK2, IFITM3, SORCS1, SDK1, PPT1, TMEM171, SYDE2, ALX4, PTGDS, SNX7, TSPYL5, ZEB1, ADGRG6, NPNT, NYNRIN, RLF, KCNH2, GABRG2, RNF150, CPEB1, ZNF439, CATSPERB, TLCD5, MCOLN3, RIMS3, ZNF528, PYGO1, C1orf54, SHISA3, CSF1R, EDARADD, GPR161, NRN1, KCNK2, RBMS3, SLFNL1, SIX2, EML1, TLX3, MAGEA4, C8orf88, VSNL1, SEMA3D, MAP1B, RAB13, CAVIN4, TMSB15A, RGS17, ESPN, TRPC3, MYLK, HORMAD2, COL26A1, HFM1, ALX1, LOC102724594, SLC9A2, ELOVL2, DPY19L2, ZNF878, TFPI, MAGEE1, FCGR1A, PTGR1, TNNI3K, CTNNA2, PCDHGB4, SNCAIP, CADPS2, TMCO2, SYNM, PDE5A, ZNF716, ABCA3, TRO, PAQR9, THSD7B, ANTXRL, ZNF658, TSPAN12, WIPF3, RIMBP3C, COL4A5, GPC6, LRGUK, ZIC5, PCDHB6, DAB2IP, KLHL32, PARVA, OTX1, SERPINC1, IGSF1, FPGT-TNNI3K, ATP8B1, GGACT, PCDHB4, DUSP26, MYO3B, ZNF721, MCIDAS, EXOC3L4, FAM171B, OR9H1, SHISAL1, SDC3, IFI6, TMEM51, ARHGEF33, EML5, DSC3, SIM1, EVPLL, ARHGEF35, ADAMTS15, PCDHB14, ECEL1, GUCY1B1, ANPEP, H1-6, SLC22A17, NCAM2, SHISA4, CCDC183, HEYL, ZNF320, CLIC5, SLC7A10, ZNF682, COL4A4, COL4A2

Column: 12864_2025_11415_MOESM11_ESM.xlsx-MV4_11_comparisons-OVERLAP_Decreasing_in_MV4_11_in_all_comparisons
Genes (240): JMJD1C, GOLGA8B, FAM163A, B3GALNT1, LIPG, MGAM, PRAM1, MTARC1, SEL1L3, TPBG, UBASH3B, MACROD2, OCIAD2, XK, SMAD1, FER1L6, SLC2A8, PPM1L, DYNLT5, ADRB1, C1orf54, MEIOC, ABCC6, AKR1E2, CD244, DBNDD2, CPVL, PPP1R3G, PNPLA1, TRIM72, KCNQ5, PTPRO, ELANE, GAPT, CD52, DNAJC1, SLC22A16, ACTR3C, SORCS2, UTS2, TES, PLCL2, ITGAM, GPR141, SDS, C3, ANOS1, NPR2, SLC2A14, DEPTOR, RUBCNL, CDR2L, GATA2, TRPA1, HESX1, IL9R, BSPRY, COMMD3, SGIP1, CUX2, AK4, BMI1, SLC11A1, PHACTR1, TNN, BIK, RNF144B, GOLGA8K, SNX10, EFCAB12, CD84, ABTB2, TRAF3IP2, TPD52, TMEM45A, PTX3, SYNJ2BP, ILDR2, SUCNR1, ST14, MEST, KHDC1, DNAAF11, ECHDC2, SLFN13, HRC, MSR1, INPP5J, ARMCX5-GPRASP2, HSPB7, MTSS1, ARAP2, KIF13A, SLC49A3, HDHD3, MSC, QPCT, PARP15, FGD2, S1PR5, APP, ANXA2R, ALCAM, SLC16A7, CYP1B1, EPB41L4B, GABRA4, NFIA, ST3GAL6, FGD4, TM6SF1, TESK2, BAIAP2L1, DAPP1, NIBAN1, SLC25A4, TLN2, CLEC5A, UNC80, CNKSR2, CYP27A1, SLCO4C1, RGCC, MANSC1, MSRB3, RAG1, PRRG4, FRY, SHISAL2A, GXYLT2, SYTL3, FHIT, C5AR2, NUDT12, TMEM52B, LPAR6, ORM1, SERINC5, ARMH1, LRRK2, DEPP1, F11R, FAAH, FRRS1, GOLGA8S, CHST12, IL12RB2, DHRS3, GPR27, ARMCX5, EGLN1, MTMR7, TLR6, IGFBP7, TNFRSF9, SLC17A5, MYO18A, BLNK, TNNI3, GPRASP1, BMP4, SLC29A2, TRIM2, SPTBN1, CCL28, FILIP1L, COL8A2, SCAND3, AOC1, PCED1B, MCTP2, EPS8L2, SKIDA1, HOXA7, CDKN2C, HP, SPAG6, JPH1, EIF4E3, PINLYP, ARHGAP42, MAPK13, HDAC9, GRK1, DACH1, SLC38A1, PNOC, GAREM1, ACOT1, NID1, ZNF69, GRAMD1B, SORT1, CEBPE, ALOX5, ZNF630, PLS1, ROR2, GBP3, MFAP4, ZDHHC2, DDAH1, CD109, COL4A1, RASGRP3, CORO2A, EHD2, DNASE2, CHI3L1, PDE1C, NT5DC1, B3GNT5, GLT1D1, SLC27A2, LOXHD1, HHLA2, TSC22D1, TMT1B, ZNF600, GOLGA8A, GCNT2, ADAP2, FSCN1, NCAM2, SERPINB10, KLHL31, TRPM8, FRMD4B, SMPDL3A, STXBP5, DTNB, S100P, SEMA3A, MAN1C1, HES1, ADGRD1, SERPINB2, ZNF521, FYN, CD93

Column: 12864_2025_11415_MOESM11_ESM.xlsx-MV4_11_comparisons-OVERLAP_Increasing_in_MV4_11_in_all_comparisons
Genes (329): ALDH1A3, LXN, DMPK, ZNF677, ASGR2, ZNF483, SERPINA1, AKR1C3, KREMEN1, HSPA12A, LRAT, RGL3, CDC42BPA, GLB1L3, SPARC, ARHGAP44, NDN, FAP, HTR2B, GBGT1, HTR7, LMCD1, RHPN2, BMP2, FAM78B, TUBB4A, SLC12A3, BCL2L10, ELAVL4, PTGER3, KCNK10, ZNF486, ODAD2, COL11A1, TAX1BP3, GABRD, LIF, BRSK1, RHOH, FSTL4, IL2RA, CDKN2A, EFNB3, GALNT18, ZNF607, LHX6, IGF1, MYBPH, NAALAD2, CCNJL, KIF3A, SPTLC2, DNAJC12, KIF1A, ENTREP2, TCN1, IL1B, CACNA1D, PRR16, DPP4, BICDL1, TNFSF12, INHBA, CSMD3, CTF1, MKX, IRF4, FAM50B, TMEM47, ITGB3, KLRC2, FAXDC2, STAB1, AK5, SHISA7, PPFIA2, MMP2, PTGIS, HS3ST4, ZDHHC11, IGFBP5, LRRC52, DLG2, OSMR, PGGHG, ANO4, NPIPB8, URAD, MLXIPL, CRIM1, HOXB3, FSD1, CD101, SEMA6C, PCDH20, PRL, GPBAR1, SDK2, ZNF595, ZCCHC24, NDNF, ARPP21, SEPTIN10, CXCL8, TMIGD3, UNC5C, RILPL1, CC2D2A, CD1A, LDHC, CHRM4, AGXT, SNPH, CASKIN1, NAV3, NDST3, PRAF2, TTC28, ARSL, LPCAT1, HOXB2, ERRFI1, FCER1A, ZNF540, IFITM1, RTL3, PDGFA, TMEM215, HOXB7, C1R, HOXC11, STC1, GBP4, DIPK1C, HPD, VASH2, B3GALT1, CD1C, PBX1, NOTCH3, NPY, FIGN, NPY5R, PEG3, PREX2, DBN1, NLGN2, PID1, ERG, P3H3, ALDH1A1, LIFR, NLRP11, PIERCE2, B4GALNT3, CGNL1, SOBP, GRID1, CCDC144A, CCDC74A, TRIM61, PTH1R, GNG11, ROBO2, GNB3, NATD1, NCKAP5L, MAP1LC3A, TUB, F2RL3, ADAM29, HOXB4, SLC30A3, PPIAL4C, CFAP221, TMEM121B, TIMP3, PCDH18, RADX, TERT, POU3F3, ITGA2B, CREB5, CAMK2N2, VEGFC, LAT, HS3ST3A1, ISL2, SPOCK1, KCTD11, TRIB2, SEMA4G, ITGA1, TCF4, ABCD2, ART3, HAND2, AIF1L, TMEM132A, CLEC10A, LHFPL6, NRG1, CBARP, DPYSL4, ZNF563, NGFR, CFP, GAD1, CPXM1, ZNF502, OR1G1, HOXB6, LHFPL1, SERPING1, KLRC4-KLRK1, ZNF229, HEPH, CCDC170, CTXN1, GCOM1, KCND2, HOXB9, KIR2DL4, HUNK, CPLX1, NBEA, HYDIN, IRS1, GATA6, PLEKHO1, TBX3, P2RX6, SOWAHC, UNC13D, C14orf132, CASZ1, KLRC3, SCHIP1, ADAMTSL2, CXCL1, UNCX, OPN3, HOXB8, HMX3, ISM1, NTRK3, GPC2, RHBDL3, PDYN, TRPC1, DSEL, C12orf56, WDR17, CYP2E1, SLC28A3, CDKN2B, NKAPL, NPR3, TSPAN4, RNASE1, C3orf52, SYT2, CCDC80, GLIS3, SPATA6, CEMIP2, ANKRD2, DOCK1, ZIC1, CYGB, BLK, HORMAD1, SLC45A1, TMEM233, ODAD3, PCDH9, PRKG1, CDH6, PPP1R3A, GMPR, TUBB2B, IGF2BP1, RASL10B, GYPE, SULT1B1, TMC3, IL17D, FAM167A, ESR1, NT5E, VWA1, PLA2G5, KLRC4, ASAP3, CCDC74B, PHYHIP, TMEM163, UGCG, NPY1R, OPTN, NLRP6, OSCAR, SYT5, TNFRSF11A, LGALS12, MYZAP, FRMD6, ARHGAP5, DNER, STRA6, CFAP46, GSTT2B, HMX2, KIRREL1, DLX3, MYO7A, SIPA1L1, CYP1A1, ENPP6, PITX1, HLF, ZNF883, GDF10, DLL3, GPR83, MYO1A, TSPAN9, APBB1, WASF3

Column: 12864_2025_11415_MOESM13_ESM.xlsx-Cluster_1-Geneid; 12864_2025_11415_MOESM13_ESM.xlsx-Cluster_1-Gene_name
Genes (40): ZNF559, ZNF443, ZNF844, ZNF266, ZNF442, ZNF699, ZNF846, ZNF557, ZNF823, ZNF44, ZNF440, ZNF799, ZNF561, ZNF562, ZNF700, ZNF791, ZNF560, ZNF564, ZNF20, ZNF878, ZNF136, ZNF177, ZNF653, ZNF709, ZNF563, ZNF358, ZNF317, ZNF433, ZNF625, ZNF558, ZNF441, ZNF69, ZNF426, ZNF763, ZNF491, ZNF414, ZNF627, ZNF439, ZNF121, ZNF490

Column: 12864_2025_11415_MOESM13_ESM.xlsx-Cluster_2-Geneid; 12864_2025_11415_MOESM13_ESM.xlsx-Cluster_2-Gene_name
Genes (36): ZNF430, ZNF98, ZNF486, ZNF429, ZNF675, ZNF506, ZNF681, ZNF726, ZNF93, ZNF730, ZNF492, ZNF708, ZNF682, ZNF99, ZNF431, ZNF257, ZNF676, ZNF626, ZNF101, ZNF724, ZNF254, ZNF738, ZNF723, ZNF14, ZNF91, ZNF714, ZNF85, ZNF728, ZNF100, ZNF90, ZNF43, ZNF737, ZNF208, ZNF493, ZNF729, ZNF253

Column: 12864_2025_11415_MOESM13_ESM.xlsx-Cluster_3-Geneid; 12864_2025_11415_MOESM13_ESM.xlsx-Cluster_3-Gene_name
Genes (34): ZNF585B, ZNF607, ZNF382, ZNF30, ZNF573, ZNF792, ZFP14, ZFP30, ZNF567, ZNF875, ZNF527, ZNF565, ZNF585A, ZNF850, ZNF420, ZNF461, ZNF302, ZNF540, ZNF793, ZNF260, ZNF146, ZNF599, ZNF568, ZNF569, ZNF345, ZNF383, ZNF566, ZNF529, ZFP82, ZNF790, ZNF829, ZNF571, ZNF570, ZNF181

Column: 12864_2025_11415_MOESM13_ESM.xlsx-Cluster_4-Geneid; 12864_2025_11415_MOESM13_ESM.xlsx-Cluster_4-Gene_name
Genes (24): ZNF223, ZNF234, ZNF296, ZNF235, ZNF45, ZNF155, ZNF284, ZNF229, ZNF224, ZNF285, ZNF222, ZNF227, ZNF112, ZNF233, ZNF283, ZNF428, ZNF221, ZNF225, ZNF576, ZNF180, ZNF575, ZNF226, ZNF404, ZNF230

Column: 12864_2025_11415_MOESM13_ESM.xlsx-Cluster_5-Geneid; 12864_2025_11415_MOESM13_ESM.xlsx-Cluster_5-Gene_name
Genes (37): ZNF836, ZNF331, ZNF480, ZNF347, ZNF765, ZNF888, ZNF766, ZNF350, ZNF432, ZNF525, ZNF816, ZNF175, ZNF534, ZNF841, ZNF415, ZNF468, ZNF677, ZNF813, ZNF615, ZNF665, ZNF880, ZNF611, ZNF578, ZNF83, ZNF160, ZNF761, ZNF845, ZNF613, ZNF701, ZNF808, ZNF614, ZNF616, ZNF28, ZNF577, ZNF610, ZNF649, ZNF320

Column: 12864_2025_11415_MOESM13_ESM.xlsx-Cluster_6-Geneid; 12864_2025_11415_MOESM13_ESM.xlsx-Cluster_6-Gene_name
Genes (57): ZFP28, ZNF773, ZNF805, ZNF772, ZNF583, ZNF787, ZNF606, ZNF667, ZNF580, ZNF837, ZNF549, ZNF497, ZNF587, ZNF417, ZNF671, ZNF814, ZNF581, ZNF416, ZNF135, ZNF471, ZNF784, ZNF264, ZNF71, ZNF256, ZNF552, ZNF548, ZNF543, ZNF154, ZNF776, ZNF274, ZNF551, ZNF211, ZNF524, ZNF444, ZNF304, ZNF628, ZNF418, ZNF865, ZNF530, ZNF329, ZNF324, ZNF134, ZNF17, ZNF8, ZNF470, ZNF419, ZNF550, ZNF544, ZNF446, ZNF586, ZNF579, ZNF582, ZNF749, ZNF460, ZNF584, ZNF547, ZNF132
